Paper: PMC7308426
Gene lists read by software from the paper's tables and supplementary files (Rummagene). Names were converted to human gene symbols, whatever the organism studied; row order is not kept.

Column: fphys-11-00580.nxml--Gene_ID
Caption: highlighted in between severe and mild cases. The enriched biological pathways specific for C3 (**Table 5**)  The unique Kyoto Encyclopedia of Genes and Genomes (KEGG) pathways highlighted in C3TEKMAGI1ITGA3NOS3PHLPP2casp8RFWD2CCNG2CTSDCFLARCAMK2DORAI1LOC101747382LOC107055590LOC107055658CACNA1DGABRA5ABATBRAFANKRD13DDCTN1DNAH3DES
Genes (19): MAGI1, BRAF, DCTN1, CFLAR, GABRA5, DNAH3, TEK, CTSD, PHLPP2, ORAI1, ABAT, COP1, CCNG2, NOS3, ITGA3, CACNA1D, CAMK2D, ANKRD13D, DES

Column: Table_2.XLSX-C1_Moderate_Mild_2-Gene_Symbol
Caption: comparisons, respectively (Figures 2B,C). The complete DEGs lists for each comparison are available in **Supplementary Table S2**  Click here for additional data file
Genes (64): PACC1, MORF4L1, ZWILCH, EFR3B, CFAP97, HMBOX1, SLC6A2, P4HTM, BIN1, DIMT1, SPA17, CTTNBP2, DDO, PPP2R2B, TMEM138, FGFBP3, GSTA4, URB1, NUDT3, MVK, DPP7, ELP5, TYSND1, C1QTNF5, SLC26A11, DBNDD1, POPDC3, GLO1, GART, EVA1B, AADAT, PFKP, PLCB2, XCL1, SRBD1, RMDN2, EMC8, SYNCRIP, MTX3, RIPOR3, TBC1D30, NEDD9, IKZF2, NXT2, PER3, CDK7, STAP1, IP6K1, TMEM177, HEG1, FOXP2, SPAST, NUP160, ABHD1, PTH1R, GOLGA3, ATXN7L1, ADH6, HENMT1, STK39, GLOD4, MGRN1, LNX1, UBR5

Column: Table_2.XLSX-C2_Severe_Moderate_2-Gene_Symbol
Caption: comparisons, respectively (Figures 2B,C). The complete DEGs lists for each comparison are available in **Supplementary Table S2**  Click here for additional data file
Genes (89): GMEB1, TMEM248, ACBD6, COMMD2, LUC7L3, TBC1D22B, R3HDM1, CYP39A1, USHBP1, NDOR1, ATPAF2, RWDD1, KHDC4, MTIF2, CCDC124, FYTTD1, LAMTOR1, RASGRP3, KCNMA1, UBE2F, SPRN, CHCHD7, SLC25A6, PREB, EPHB3, PPFIBP1, RALGPS1, TMEM42, DCPS, SAMD10, MTMR6, TRPM3, FARS2, SGCD, PAN3, PLEKHH3, NPTX2, BRINP2, STXBP3, PITX1, SNX20, MRRF, TRUB1, ALMS1, ZNF385C, GSC2, RAF1, SDHAF2, DIMT1, CHD5, ERAL1, MTA1, UBE2Q2, VPS4A, MAML1, ATP6AP2, ST8SIA5, ASRGL1, POLE4, TEAD1, PLXNA2, RPN2, NPY4R, SPAST, DNM3, EVA1B, EPS8, ARNT2, EPN3, POLRMT, GTF3C6, ABCC8, NEBL, CBX8, SETD4, SH3GL1, TANC2, SYNC, CHST3, PFKP, MEF2C, MAK16, PPOX, AQP7, FAM234A, TPM2, HAUS6, UBTF, SNAP23

Column: Table_2.XLSX-C3_Severe_Mild_2-Gene_Symbol
Caption: comparisons, respectively (Figures 2B,C). The complete DEGs lists for each comparison are available in **Supplementary Table S2**  Click here for additional data file
Genes (192): NOS3, COMMD4, PRKD1, ABAT, PHKB, VTI1A, GSC2, SLC25A48, CADPS, P4HTM, CACNA1D, WWP1, KDM4C, SERINC4, TMIGD2, GPRC5C, GULP1, EYA1, CBX1, PHLPP2, SLC35A3, LYST, RABGAP1L, NHLRC4, TAF5, PITX1, ERCC5, TMEM33, EMC8, ABCA3, DMAC2, SUSD6, HGH1, SUN1, PDSS2, GPR61, USHBP1, BRAF, C12orf75, DDX60, KATNA1, ROM1, ATRIP, CCDC181, SPA17, TMEM120B, RALGPS1, ABHD1, CEP295, KIF1A, ATAD2B, ZPLD1, RBM39, TPM2, COP1, NUP98, NPTX2, CDK8, FNBP1L, SDK2, YIPF7, BRWD3, PRR19, NHLRC2, APBB1, NACAD, MTMR10, BOC, MSS51, BTC, SEC31A, CCNG2, UCP3, GABRA5, PTPRM, PRR5L, RAMP2, TMEM138, LZTR1, ANKRD13D, TTLL3, CFLAR, RBIS, USP5, IMPG1, PPIE, CASKIN2, LGR6, ELP5, AQP7, PHTF1, TFPT, PTPRE, EIF2B4, ZBTB48, CD5, TEK, PADI3, ARHGEF11, ANAPC5, EHBP1, XPO1, TEF, CTTNBP2, SIRT2, DNAH3, ZDHHC20, STK26, FAM161B, LZTS2, MSH6, ARID4A, PLEKHD1, ARHGEF10, TOR1AIP2, RNF170, ZNF853, MORN3, DES, P2RY13, EPS15L1, ANK3, LRRC57, SPRY2, HECTD4, TEX264, VSTM2L, TIMM13, PCNT, SEC22C, ATP8A1, IFFO1, ITGA3, FASTKD4, MADD, CEP170, SS18L2, SERINC2, HINT2, METTL27, PSMB5, RPN2, CRAT, DLX4, TARBP2, GTF3C6, HENMT1, RAB35, BRINP1, AKNA, VAMP3, BMPR1A, ORAI1, TMEM98, ANO5, DST, FAM193A, FAT1, MSC, DCTN1, CTSD, PUSL1, APH1A, JAGN1, MAGI1, SHOC2, METTL25B, SCCPDH, NR2C2, MOSPD2, NCKAP5, EFCAB5, GPR6, CIART, RNF121, SPSB3, MGAT4C, ATOSB, PLEKHA7, IL33R, CAMK2D, RPS6KL1, STK38L, MAFG, CASC3, USP33, CCDC124, ZNF385C, TPP1, CRISPLD1, SPRTN, RBM33

Column: Table_1.XLSX-WS_primers-Gene_symbol
Caption: |FC| ≥ 1.2, whereas the rest of the genes exhibited |FC| < 1.2. Primers (**Supplementary Table S1**)  Click here for additional data file
Genes (22): FH, GSTA4, SMTN, CAPN11, PFKFB4, SGCD, NHERF2, LDHA, TACR2, PHKB, CAPN3, IP6K1, PLA2G10, HPRT1, TPI1, IMPG2, GSTM2, HIF1A, MTMR6, SLC9A7, SLC9A9, SMTNL2
